Source: Rummagene, which extracts columns of genes from supplementary tables. Genes are given as human symbols even where the study used another organism, and not in the table's order.

Genes (8): APOA1, APOB, FAS, OCLN, SLC2A2, SLC5A1, SLC6A19, SLC7A7
Column: ASJ-96-e70044.nxml-TABLE_3-Gene_a

Paper: PMC11886033
